Source: Rummagene, which extracts columns of genes from supplementary tables. Genes are given as human symbols even where the study used another organism, and not in the table's order.

Genes (50): APLNR, BCL2, BCL2L1, CCL13, CCL2, CCL20, CCL4, CCR1, CCR10, CCR2, CCR5, CCR7, CD244, CD274, CSF1, CXCL10, CXCL8, CXCR4, EGF, EGFR, FOXP3, GZMB, HIF1A, ICAM1, IFNG, IGF1, IL10, IL13, IL15, IL18, IL1A, IL1R1, IL1R2, IL23A, IL5, IL6, JAK1, LAMP1, MYC, MYD88, NFKB1, PDCD1LG2, PTGS2, SPP1, STAT3, TGFB1, TLR2, TLR3, TLR7, TNF
Column: v1.xml-Table_1-Gene_name

Paper: PMC7418213
